Source: Rummagene, which extracts columns of genes from supplementary tables. Genes are given as human symbols even where the study used another organism, and not in the table's order.

Genes (49): TSHZ2, SYNC, KPNA3, SMN2, MKX, ZNF235, RGMA, S100A9, ZNF766, PPBP, NAV1, LILRB2, DGKH, CENPS-CORT, WDR75, TNFRSF9, KSR1, LRRC4, RAB11FIP4, ITGB7, DAB2, ITPR2, TLNRD1, EPGN, OLFML2B, ARB2A, DPYS, DDHD2, NBPF20, HP, DGKE, UTRN, CR1, NPIPB5, C3AR1, MINDY3, CCL2, ELMO1, SGK3, ABCA1, PGM2L1, KCNQ5, MFSD8, SESN3, LHX1, VAV3, BRCA2, LRRK2, BRCA1
Column: pone.0315196.s007.pdf-0-Supplementary_Table_1

Genes (52): TMT1A, METTL8, CRK, DCUN1D4, AKAP13, FKBP7, SLC7A6OS, NCF2, ABCA6, MCTP1, TBK1, TMEM229B, KBTBD3, CEP41, ADAMTS1, EIF5A2, HUWE1, NAIP, ATF7IP2, SCHIP1, PJA1, ME3, KLF7, GATA2, APOL3, ALOX5AP, UEVLD, ART3, ERCC6L2, ABHD17C, BMP2, TRIM59, PPARA, ONECUT2, SLC1A3, TIMP3, NUP214, BARX1, RPS10-NUDT3, FN1, MMP9, DOCK7, TCEA2, PCGF2, CBX5, SACS, CREBL2, ARHGAP19, SPATA6, DZIP1, GPR183, UBXN6
Column: pone.0315196.s007.pdf-1-HERC1

Paper: PMC11651569
